Paper: PMC3151813
Gene lists read by software from the paper's tables and supplementary files (Rummagene). Names were converted to human gene symbols, whatever the organism studied; row order is not kept.

Column: e-67-o1747.nxml--DA
Genes (6): C4A C6 C7 NUCLEOLIN C2 SUPT20H
